Source: Rummagene, which extracts columns of genes from supplementary tables. Genes are given as human symbols even where the study used another organism, and not in the table's order.

Genes (7): COL1A1, COL1A2, COL4A5, FN1, GAPDH, IGF2, PIK3R1
Column: foods-12-00806.nxml--Gene
Caption: Likewise, as shown in **Table 4**  Functional characterization of up/downregulated differential expressed genes in H2O2-induced modelPRLREREGADORA2AAIREGPR183PNPOLFM2TNFRSF6BHBEGFPLAUAC013271.1C2CD4AFTH1P11FTH1P8ICOSLGTRBC2LPXNPOU2F2PAG1PPP1R14BF12ULBP2TGFBR3PDE5ASBSPONOAS1KIF26ACLUTLR4TLR3C1RC1SPTK2BBST2COLEC12C4AC4BCFICFBCFDCFHC3IFIT1CD200OAS3SAMHD1ANGPT1CXCL12TINAGL1TSPAN13SLC16A6SLC37A2SLC46A3SLCO4A1S100A16CACNA2D3ATP1B3RRADATP5G1CCDC68KCNJ15KCNJ6LRRN3NPTX1SH3RF3-AS1GABREABCA4SLC12A8SLC1A7SLC2A12SLC38A11SLC38A4SLC39A8SLC40A1SLC7A14SLC9A9SCN11ASCN1AANO4ANK2NEDD9OSBPL10KCNT2KCNMB4SYPL2HEPHPKD1L2SELENBP1KCNE3MCOLN3NIPAL4CYP26B1LAMC2ADAMTS14CGACLDN1COL10A1COL13A1COL5A3ITGA10ITGA11ITGA2ITGA3MMP1MMP10MMP16MMP3PLATAJAP1NTMPECAM1MXRA5YCOL21A1COL9A2COL11A1COL14A1SCARA3ECM2MBL1PMFAP4AQP3FBN2ITIH5ELNEMILIN3CCDC80ITGA7LAMA2ITGB4ITGB8VITRECKTM4SF1NMNAT2E2F7CHAC1MYBL1CMAHPIER3EEF1E1KISS1CTGFBCL2A1CRADDPTGIRNOGCDKN1ALINC00327ZFP91-CNTFCITED4DLL4DPF3ETV1FOSL1FOXQ1FSTFZD8HES1HES4HEY1HEYLHIST1H1CHMGA1INO80BRASD1RFX8RGS20IL11BEX1GDNFINHBAMPV17L2MYO7BNME1PHLDA1PHLDA2RNF152ROBO4SERPINB2TNFRSF12AGDF15DAZLEMG1DBNDD1EXOSC5HFM1MAP3K7CLNBL1SERPINE2ARHGAP22LAMA5ACCSANXA3AKR1C2PDGFDLRRC17FGF14MAPK10MAP2K6ABCA7HEG1PODNKLHL13KLHL3ARHGAP26GAS2L3ALPK2COBLL1FIBINGPC6LRIG3LONRF2ACTG2LPCAT3NXPH3PPIELPDE8BROR1SHTN1SAMD9LSULF2TRABD2AUBA7VNN2GALNT3ART5CPXM1CEP55CHI3L2EFHD1TMEM176BGDF7INHBEWNT2PTPRQRASL11BCILPTMEM176ATNFSF10DLK2CSRNP3LTBP4GALNT16HRSYNE2SNCAIPCHRDL1ZBED3SEMA4DBMFADRA1BRNF144AMAN1A1CELF2WNT2BANGPTL2SGCDFAIM2TLE2WISP2SLIT3SMAD6MAFACTN3ADAMTS1ADAMTS15GDPD5PCEGR2EGR3ALX4MTCL1RAB7BRARRES1LBHLDB2LMCD1LMOD1CDK1CDKN2CASPMRGS2RNF112PIM1DHCR24MKI67PHGDHSEPT4SEPT6SCN2AAMIGO2EGR1CLMNCHRDLFNGOSR2PDE1AMGPMITFMN1PLEKHG1PNMA2PROK1PRUNE2PTH1RRASSF4KSR1SSX2IPDIRAS3TSHZ1ARHGAP28ARHGAP20CSDC2ZNF467VGLL3SIM1SYT12RNASE4SEMA3DSEMA3BRGMASMAD9KIF20ADIO2DIO3FMO1FMO4FMO5DHRS3STC1AMPD3CNIH3CST1DTNADUSP4GNA15GPR3GREM2GSTO1MCHR1MT1ENCALDNETO2PITPNC1PTHLHRAB27BRAPGEF5SLX1BSYNDIG1SYT7TACSTD2TFPI2THBDTRIM55ARG2BOLA2BACKR3PLSCR4IFI44LABCC9MATN2ALPLUSP18MACROD2SELENOPGALADAM8ANOS1CCL2CSF2CSF3CXCL1CXCL2CXCL3CXCL5CXCL8IL13RA2IL1BIL24IL6IRAK2GPR68CHST2MILR1APOEHRH1CCL11STXBP6ISLRS1PR1NFAM1PTGISMETTL7ASCN9AIL17REGPRC5BGBP2FABP4VCAM1IL17RDEPHA4EPHB3EPHB6IFNWP19PIK3C2BPIK3R1PRSS12KIF4AGGT5MT-ND2NOX4XDHFAM213APRDX6LRRK2AKR1C3SARDHADH1BALDH1A1PPARGC1ACLIC2GPAA1P1GPAA1P2HPCAL1KCTD4SEC11CTMEM132BTMEM158TMEM171TMEM38BFJX1HMCN1STACSYNPOSYNPO2ADGRD1AMOTPCDHB5PCDHB7NFASCMYLIPNLGN1BOCKIF26BGAS1RRLSAMPCLSTN2FBLN2PTPRDSCUBE2RTKN2RASGRP2PDE7BRASL12TENM2TMEM130DNAJC22FAM174BLRRN4CLRNF150TLCD2MFSD6ERVMER34-1TSPOAP1CLDN11RCAN2ITGBL1CNTN3SVEP1SNED1BCAMCDONEPB41L4BLRP8PTGS2G0S2SPHK1PLA2G4CNTSR1ACACBAPOL1ARSEMESTB3GALNT1EPHX2PCSK9PLPP3RARRES3SORL1SPTLC3PLPPR3ANO3SMPDL3ASTARABLIM1CORO6DAAM2DIAPH3EPB41L3MAP2MARK1MYH10PALMPPLRHOJTNXBTUBB2BADD3PIK3CD-AS2PLEKHH2PRELPC10orf55CDCP1FAM167AIQCDMIR3142HGBAALCCDRT4MT1LMT1XMT2APAM16RPSAP52SMIM29UBALD2LINC00973LINC02407LINC02154ANKRD33BANXA8L1CCDC69CCDC85ADBPDIO3OSEMX2OSEPSTI1FAM102BFA [...]

Genes (531): ABCA4, ABCA7, ABCC9, ABLIM1, ACACB, ACCS, ACKR3, ACTG2, ACTN3, ADAM8, ADAMTS1, ADAMTS14, ADAMTS15, ADD3, ADGRD1, ADH1B, ADORA2A, ADRA1B, AIRE, AJAP1, AKR1C2, AKR1C3, ALDH1A1, ALPK2, ALPL, ALX4, AMIGO2, AMOT, AMPD3, ANGPT1, ANGPTL2, ANK2, ANKRD33B, ANO3, ANO4, ANOS1, ANXA3, ANXA8L1, APOE, APOL1, AQP3, ARG2, ARHGAP20, ARHGAP22, ARHGAP26, ARHGAP28, ARSL, ART5, ASPM, ATP1B3, ATP5MC1, B3GALNT1, BAALC, BCAM, BCL2A1, BEX1, BMF, BOC, BOLA2B, BST2, C1R, C1S, C1orf21, C2CD4A, C3, C4A, C4B, CACNA2D3, CCDC170, CCDC68, CCDC69, CCDC80, CCDC85A, CCL11, CCL2, CCN2, CCN5, CD200, CDCP1, CDK1, CDKN1A, CDKN2C, CDON, CDRT4, CELF2, CEP55, CFAP70, CFB, CFD, CFH, CFI, CGA, CHAC1, CHI3L2, CHRD, CHRDL1, CHST2, CILP, CITED4, CLDN1, CLDN11, CLIC2, CLMN, CLSTN2, CLU, CMYA5, CNIH3, CNTN3, COBLL1, COL10A1, COL11A1, COL13A1, COL14A1, COL21A1, COL5A3, COL9A2, COLEC12, CORO6, CPXM1, CRADD, CSDC2, CSF2, CSF3, CSRNP3, CST1, CXCL1, CXCL12, CXCL2, CXCL3, CXCL5, CXCL8, CYP26B1, DAAM2, DAZL, DBNDD1, DBP, DEPP1, DHCR24, DHRS3, DIAPH3, DIO2, DIO3, DIRAS3, DLK2, DLL4, DNAJC22, DPF3, DRC10, DTNA, DUSP4, E2F7, ECM2, EEF1E1, EEIG2, EFHD1, EGR1, EGR2, EGR3, ELN, EMILIN3, EPB41L3, EPB41L4B, EPHA4, EPHB3, EPHB6, EPHX2, EPSTI1, EREG, ERVMER34-1, ETV1, EXOSC5, F12, FABP4, FAIM2, FAM167A, FAM174B, FBLN2, FBN2, FGF14, FIBIN, FJX1, FMO1, FMO4, FMO5, FOSL1, FOXQ1, FST, FZD8, G0S2, GABRE, GAL, GALNT16, GALNT3, GAS2L3, GBP2, GDF15, GDF7, GDNF, GDPD5, GGT5, GNA15, GPC6, GPR183, GPR3, GPR68, GPRC5B, GREM2, GSTO1, H1-2, HBEGF, HCFC1R1, HEG1, HEPH, HES1, HES4, HEY1, HEYL, HFM1, HMCN1, HMGA1, HPCAL1, HR, HRH1, ICOSLG, IER3, IFI44L, IFIT1, IL11, IL13RA2, IL17RD, IL17RE, IL1B, IL24, IL6, INHBA, INHBE, INO80B, IQCN, IRAG1, IRAK2, ISLR, ITGA10, ITGA11, ITGA2, ITGA3, ITGA7, ITGB4, ITGB8, ITGBL1, ITIH5, KCNE3, KCNJ15, KCNJ6, KCNMB4, KCNT2, KCTD4, KIF20A, KIF26A, KIF26B, KIF4A, KISS1, KLHL13, KLHL3, KSR1, LAMA2, LAMA5, LAMC2, LBH, LDB2, LFNG, LIMS2, LMCD1, LMOD1, LONRF2, LPCAT3, LPXN, LRIG3, LRP8, LRRC17, LRRK2, LRRN3, LRRN4CL, LSAMP, LTBP4, MACROD2, MAF, MAN1A1, MAP2, MAP2K6, MAP3K7CL, MAPK10, MARK1, MATN2, MCHR1, MCOLN3, MEST, MFAP4, MFSD6, MGP, MILR1, MITF, MKI67, MMP1, MMP10, MMP16, MMP3, MN1, MORN3, MPV17L2, MT1E, MT1X, MT2A, MTCL1, MX2, MYBL1, MYH10, MYLIP, MYO7B, NCALD, NEDD9, NETO2, NFAM1, NFASC, NIPAL4, NLGN1, NME1, NMNAT2, NOG, NOX4, NPTX1, NTM, NTSR1, NXPH3, OAS1, OAS3, OLFM2, OLFML1, OLFML3, OSBPL10, OSR2, PAG1, PALM, PAM16, PC, PCDHB5, PCDHB7, PCSK9, PDE1A, PDE5A, PDE7B, PDE8B, PDGFD, PECAM1, PHGDH, PHLDA1, PHLDA2, PIK3C2B, PIK3R1, PIM1, PITPNC1, PKD1L2, PLA2G4C, PLAAT4, PLAT, PLAU, PLEKHA6, PLEKHG1, PLEKHH2, PLPP3, PLPPR3, PLSCR4, PNMA2, PNP, PODN, POU2F2, PPARGC1A, PPL, PPP1R14B, PRDX6, PRELP, PRLR, PROK1, PRSS12, PRUNE2, PRXL2A, PTGIR, PTGIS, PTGS2, PTH1R, PTHLH, PTK2B, PTPRD, PTPRQ, RAB27B, RAB7B, RAPGEF5, RARRES1, RASD1, RASGRP2, RASL11B, RASL12, RASSF4, RCAN2, RECK, RFX8, RGMA, RGS2, RGS20, RHOJ, RNASE4, RNF112, RNF144A, RNF150, RNF152, ROBO4, ROR1, RRAD, RTKN2, S100A16, S1PR1, SAMD5, SAMD9L, SAMHD1, SARDH, SBSPON, SCARA3, SCN11A, SCN1A, SCN2A, SCN9A, SCUBE2, SEC11C, SELENBP1, SELENOP, SEMA3B, SEMA3D, SEMA4D, SEPTIN4, SEPTIN6, SERPINB2, SERPINE2, SERTAD4, SETBP1, SGCD, SHTN1, SIM1, SLC12A8, SLC16A6, SLC1A7, SLC2A12, SLC37A2, SLC38A11, SLC38A4, SLC39A8, SLC40A1, SLC46A3, SLC7A14, SLC9A9, SLCO4A1, SLIT3, SLX1B, SMAD6, SMAD9, SMIM29, SMPDL3A, SNCAIP, SNED1, SORL1, SPHK1, SPTLC3, SSX2IP, STAC, STAR, STC1, STXBP6, SULF2, SVEP1, SYBU, SYNDIG1, SYNE2, SYNPO, SYNPO2, SYPL2, SYT12, SYT7, TACSTD2, TENM2, TFPI2, TGFBR3, THBD, TINAGL1, TLCD2, TLE2, TLR3, TLR4, TM4SF1, TMEM130, TMEM132B, TMEM158, TMEM171, TMEM176A, TMEM176B, TMEM38B, TMT1A, TNFRSF12A, TNFRSF6B, TNFSF10, TNXB, TOX, TPD52L1, TRABD2A, TRIM55, TSHZ1, TSPAN13, TSPOAP1, TUBB2B, UBA7, UBALD2, ULBP2, USP18, VCAM1, VGLL3, VIT, VNN2, VWA5A, VWA7, WNT2, WNT2B, XDH, ZBED3, ZNF467
Column: foods-12-00806.nxml--Gene_Id

Genes (534): ABCA4, ABCA7, ABCC9, ABLIM1, ACACB, ACCS, ACKR3, ACTG2, ACTN3, ADAM8, ADAMTS1, ADAMTS14, ADAMTS15, ADD3, ADGRD1, ADH1B, ADORA2A, ADRA1B, AIRE, AJAP1, AKR1C2, AKR1C3, ALDH1A1, ALPK2, ALPL, ALX4, AMIGO2, AMOT, AMPD3, ANGPT1, ANGPTL2, ANK2, ANKRD33B, ANO3, ANO4, ANOS1, ANXA3, ANXA8L1, APOE, APOL1, AQP3, ARG2, ARHGAP20, ARHGAP22, ARHGAP26, ARHGAP28, ARSL, ART5, ASPM, ATP1B3, ATP5MC1, B3GALNT1, BAALC, BCAM, BCL2A1, BEX1, BMF, BOC, BOLA2B, BST2, C1R, C1S, C1orf21, C2CD4A, C3, C4A, C4B, CACNA2D3, CCDC170, CCDC68, CCDC69, CCDC80, CCDC85A, CCL11, CCL2, CCN2, CCN5, CD200, CDCP1, CDK1, CDKN1A, CDKN2C, CDON, CDRT4, CELF2, CEP55, CFAP70, CFB, CFD, CFH, CFI, CGA, CHAC1, CHI3L2, CHRD, CHRDL1, CHST2, CILP, CITED4, CLDN1, CLDN11, CLIC2, CLMN, CLSTN2, CLU, CMYA5, CNIH3, CNTN3, COBLL1, COL10A1, COL11A1, COL13A1, COL14A1, COL21A1, COL5A3, COL9A2, COLEC12, CORO6, CPXM1, CRADD, CSDC2, CSF2, CSF3, CSRNP3, CST1, CXCL1, CXCL12, CXCL2, CXCL3, CXCL5, CXCL8, CYP26B1, DAAM2, DAZL, DBNDD1, DBP, DEPP1, DHCR24, DHRS3, DIAPH3, DIO2, DIO3, DIRAS3, DLK2, DLL4, DNAJC22, DPF3, DRC10, DTNA, DUSP4, E2F7, ECM2, EEF1E1, EEIG2, EFHD1, EGR1, EGR2, EGR3, ELN, EMG1, EMILIN3, EPB41L3, EPB41L4B, EPHA4, EPHB3, EPHB6, EPHX2, EPSTI1, EREG, ERVMER34-1, ETV1, EXOSC5, F12, FABP4, FAIM2, FAM167A, FAM174B, FBLN2, FBN2, FGF14, FIBIN, FJX1, FMO1, FMO4, FMO5, FOSL1, FOXQ1, FST, FZD8, G0S2, GABRE, GAL, GALNT16, GALNT3, GAS2L3, GBP2, GDF15, GDF7, GDNF, GDPD5, GGT5, GNA15, GPC6, GPR183, GPR3, GPR68, GPRC5B, GREM2, GSTO1, H1-2, HBEGF, HCFC1R1, HEG1, HEPH, HES1, HES4, HEY1, HEYL, HFM1, HMCN1, HMGA1, HPCAL1, HR, HRH1, ICOSLG, IER3, IFI44L, IFIT1, IL11, IL13RA2, IL17RD, IL17RE, IL1B, IL24, IL6, INHBA, INHBE, INO80B, IQCN, IRAG1, IRAK2, ISLR, ITGA10, ITGA11, ITGA2, ITGA3, ITGA7, ITGB4, ITGB8, ITGBL1, ITIH5, KCNE3, KCNJ15, KCNJ6, KCNMB4, KCNT2, KCTD4, KIF20A, KIF26A, KIF26B, KIF4A, KISS1, KLHL13, KLHL3, KSR1, LAMA2, LAMA5, LAMC2, LBH, LDB2, LFNG, LIMS2, LMCD1, LMOD1, LONRF2, LPCAT3, LPXN, LRIG3, LRP8, LRRC17, LRRK2, LRRN3, LRRN4CL, LSAMP, LTBP4, MACROD2, MAF, MAN1A1, MAP2, MAP2K6, MAP3K7CL, MAPK10, MARK1, MATN2, MCHR1, MCOLN3, MEST, MFAP4, MFSD6, MGP, MILR1, MITF, MKI67, MMP1, MMP10, MMP16, MMP3, MN1, MORN3, MPV17L2, MT-ND2, MT1E, MT1X, MT2A, MTCL1, MX2, MYBL1, MYH10, MYLIP, MYO7B, NBL1, NCALD, NEDD9, NETO2, NFAM1, NFASC, NIPAL4, NLGN1, NME1, NMNAT2, NOG, NOX4, NPTX1, NTM, NTSR1, NXPH3, OAS1, OAS3, OLFM2, OLFML1, OLFML3, OSBPL10, OSR2, PAG1, PALM, PAM16, PC, PCDHB5, PCDHB7, PCSK9, PDE1A, PDE5A, PDE7B, PDE8B, PDGFD, PECAM1, PHGDH, PHLDA1, PHLDA2, PIK3C2B, PIK3R1, PIM1, PITPNC1, PKD1L2, PLA2G4C, PLAAT4, PLAT, PLAU, PLEKHA6, PLEKHG1, PLEKHH2, PLPP3, PLPPR3, PLSCR4, PNMA2, PNP, PODN, POU2F2, PPARGC1A, PPL, PPP1R14B, PRDX6, PRELP, PRLR, PROK1, PRSS12, PRUNE2, PRXL2A, PTGIR, PTGIS, PTGS2, PTH1R, PTHLH, PTK2B, PTPRD, PTPRQ, RAB27B, RAB7B, RAPGEF5, RARRES1, RASD1, RASGRP2, RASL11B, RASL12, RASSF4, RCAN2, RECK, RFX8, RGMA, RGS2, RGS20, RHOJ, RNASE4, RNF112, RNF144A, RNF150, RNF152, ROBO4, ROR1, RRAD, RTKN2, S100A16, S1PR1, SAMD5, SAMD9L, SAMHD1, SARDH, SBSPON, SCARA3, SCN11A, SCN1A, SCN2A, SCN9A, SCUBE2, SEC11C, SELENBP1, SELENOP, SEMA3B, SEMA3D, SEMA4D, SEPTIN4, SEPTIN6, SERPINB2, SERPINE2, SERTAD4, SETBP1, SGCD, SHTN1, SIM1, SLC12A8, SLC16A6, SLC1A7, SLC2A12, SLC37A2, SLC38A11, SLC38A4, SLC39A8, SLC40A1, SLC46A3, SLC7A14, SLC9A9, SLCO4A1, SLIT3, SLX1B, SMAD6, SMAD9, SMIM29, SMPDL3A, SNCAIP, SNED1, SORL1, SPHK1, SPTLC3, SSX2IP, STAC, STAR, STC1, STXBP6, SULF2, SVEP1, SYBU, SYNDIG1, SYNE2, SYNPO, SYNPO2, SYPL2, SYT12, SYT7, TACSTD2, TENM2, TFPI2, TGFBR3, THBD, TINAGL1, TLCD2, TLE2, TLR3, TLR4, TM4SF1, TMEM130, TMEM132B, TMEM158, TMEM171, TMEM176A, TMEM176B, TMEM38B, TMT1A, TNFRSF12A, TNFRSF6B, TNFSF10, TNXB, TOX, TPD52L1, TRABD2A, TRIM55, TSHZ1, TSPAN13, TSPOAP1, TUBB2B, UBA7, UBALD2, ULBP2, USP18, VCAM1, VGLL3, VIT, VNN2, VWA5A, VWA7, WNT2, WNT2B, XDH, ZBED3, ZNF467
Column: foods-12-00806.nxml--Gene_Name

Paper: PMC9957031
